Paper: PMC4838120
Gene lists read by software from the paper's tables and supplementary files (Rummagene). Names were converted to human gene symbols, whatever the organism studied; row order is not kept.

Column: mmr-13-05-3849.nxml--Molecular_defects
Caption: data of the patients with AML enrolled in the present study are listed in **Table I**  Clinical and laboratory features of patients with AMLNEGFLT3MRCRARACBFBMLLT3NPM1
Genes (6): CBFB, CD200, FLT3, MLLT3, NPM1, RARA
